Gene lists read by software from the paper's tables and supplementary files (Rummagene). Names were converted to human gene symbols, whatever the organism studied; row order is not kept.

Genes (8): ARID1A, CCNE1, ERBB2, KRAS, PIK3CA, PIK3R1, PTEN, TP53
Column: v1.xml-Table_2-Genetic

Paper: PMC13762550
